Paper: PMC12578292 (part 1 of 2)
Gene lists read by software from the paper's tables and supplementary files (Rummagene). Names were converted to human gene symbols, whatever the organism studied; row order is not kept.

Column: pwaf049_suppl_supplementary_table_4.xlsx-Differential_3_-UTR_genes-Gene_Symbol
Genes (761): AAMDC, ABCB8, ABCC3, ABHD11, ABHD16A, ABI2, ACAA1, ACIN1, ACOT2, ACOT9, ACP1, ACSF3, ACSL3, ADD3, ADGRG1, ADPGK, ADPRM, AFDN, AGPS, AHNAK, AKAP8, AKAP9, ALG13, ANKRD11, ANKRD49, ANTKMT, AP2B1, APH1A, APLP2, APPL2, ARFGAP2, ARFRP1, ARHGAP5, ARIH2, ARL8B, ARMC1, ARPIN, ARSA, ARSL, ASB7, ASGR1, ASNS, ATF7, ATG12, ATG16L1, ATG4B, ATG7, ATIC, ATP11B, ATP5IF1, ATP5MJ, ATP6AP1, ATP6V0A1, ATP6V0D1, ATP6V1G1, ATXN2, AZI2, AZIN1, B3GALT5, B3GAT3, BABAM1, BACC1, BANP, BAP1, BBS2, BCAP29, BCL2L12, BLOC1S6, BNIP5, BRD2, BRD8, BRWD1, BTF3L4, C12orf57, C19orf25, CA4, CADPS, CALML4, CAMKK2, CAPN13, CAPN8, CAPZB, CCDC186, CCDC50, CCL28, CD44, CD81, CDCP1, CDH17, CDK11A, CDK18, CDK2AP2, CDK7, CDKAL1, CEACAM1, CEACAM3, CELF2, CERT1, CES2, CFAP36, CFLAR, CHD2, CHEK1, CHMP1A, CHN2, CHURC1, CIBAR1, CIZ1, CLCN3, CLDN7, CLINT1, CLN5, CNIH1, CNIH4, CNOT3, COA1, COMMD7, COPS8, COX7B, CRACR2B, CRCP, CRELD1, CRK, CRY1, CRYZL1, CSDE1, CSNK1D, CSTF3, CTBP1, CTNNB1, CTPS2, CTSS, CUL1, CUTA, CWF19L1, CXADR, CYB5B, CYP2S1, CYRIB, DAPK3, DAZAP2, DBF4, DBNL, DCAF11, DCAF8, DCUN1D5, DDX10, DDX19A, DDX3X, DDX46, DECR1, DECR2, DENND2D, DERL1, DESI2, DFFA, DHX32, DIABLO, DIS3, DLGAP4, DNAJB1, DNAJB2, DNASE1, DNASE1L1, DNM1L, DOCK1, DPH6, DRG2, DSP, DUS3L, DUT, DYNC1I2, ECHDC1, ECHDC2, ECI2, EEF1A1, EIF1, EIF2A, EIF3E, EIF3F, EIF4G1, EIF5B, ELF3, ELOVL1, EMC10, EMC3, ENSA, ENTPD8, ENY2, ERBIN, ERGIC1, ERLIN2, ERP27, ERP29, ETNK1, EWSR1, EXD2, EXD3, FAH, FAM120AOS, FAM13A, FAM53C, FAR2, FASTKD2, FBXW2, FDFT1, FDPS, FERMT1, FHL2, FKTN, FLCN, FNBP1L, FNDC3B, FOS, FOSL1, FOXN3, FOXP1, FOXP2, FPGT, FSD1L, FUT8, FXR1, FXYD3, G3BP2, G6PC3, GAPVD1, GARS1, GART, GBA2, GCC2, GCDH, GCFC2, GDA, GHITM, GIGYF2, GJB1, GLA, GLRX3, GLYCTK, GNL3L, GNPAT, GOLGA3, GOLGA4, GOLIM4, GORASP1, GPR35, GPX1, GPX2, GRAMD1A, GRINA, GSKIP, GSTM2, GTF2A1, GTPBP10, H2BC5, H3-3A, HARS1, HAUS2, HBP1, HDAC11, HDAC8, HDLBP, HEXA, HIKESHI, HLA-B, HLA-DMB, HLA-G, HMGB1, HMGCS1, HMOX1, HNF4A, HNRNPDL, HNRNPF, HNRNPK, HNRNPL, HNRNPR, HOXA10, HP1BP3, HSD17B10, HSPA8, HSPH1, HTATIP2, ICMT, ID1, IDH3G, IFIH1, IFNAR2, IFRD2, IFT22, IL1R2, IL32, ILF3, ILKAP, INF2, IQGAP1, ITGB5, IYD, KANSL2, KDM5B, KHDC4, KIAA0232, KIAA1217, KIAA1328, KIFBP, KLF6, KLHDC4, KLK6, KMT2E, KRAS, KRT15, L3HYPDH, LAMP2, LDHA, LHPP, LMNA, LMO7, LPXN, LRR1, LRRC28, LRRFIP1, LRSAM1, LSM5, LTAP1, LUC7L, LUC7L3, LYSET, MACC1, MACROH2A1, MAGED1, MAGIX, MAGT1, MAN2C1, MAP3K13, MAP3K21, MAP3K7CL, MAP7, MAT2B, MAZ, MBNL1, MBNL2, MBOAT2, MDH2, MEA1, MED13, MED20, MED25, MEST, METTL17, MFF, MFSD1, MIA2, MINDY3, MINPP1, MITD1, MKNK1, MLXIP, MMAB, MMP28, MOB4, MORN1, MPHOSPH6, MPV17, MPZL1, MPZL2, MRNIP, MROH1, MRPL43, MRPL51, MRPS18A, MSH2, MTA3, MTHFD1L, MTHFD2, MTMR2, MTO1, MTRR, MUC20, MYC, MYL6, MYO5B, MYO6, MZF1, NAA35, NCBP2, NCK1, NCOA7, NCSTN, NDUFA10, NDUFAF6, NDUFB4, NDUFB6, NDUFS1, NDUFS4, NECTIN2, NEDD4L, NET1, NFIA, NFIC, NFKB1, NFKBIB, NFS1, NIPA2, NMI, NMRAL1, NOL10, NOLC1, NOSIP, NPRL3, NQO1, NR1H3, NR2C2AP, NR4A2, NR5A2, NSMCE1, NT5C, NT5C3A, NUAK2, NUB1, NUDCD1, NUDT12, NUP160, NUP62, NUP88, OCEL1, OFD1, OGA, OGFOD3, OSBPL2, P3H1, PABPN1, PAN2, PARP6, PAWR, PBDC1, PCBP2, PCF11, PCGF3, PCSK5, PCYT2, PDCD5, PDE4DIP, PDGFB, PDHA1, PDLIM5, PER1, PEX13, PEX19, PEX2, PGCKA1, PGK1, PGPEP1, PIEZO1, PIGO, PIGT, PIK3IP1, PINX1, PITRM1, PLA2G6, PLAC8, PLEKHB2, PLSCR1, PNISR, PNKD, PNPLA2, POC1A, POFUT2, POLD3, POLD4, POLL, POLR2F, POLR2G, POLR2I, PPCS, PPFIBP2, PPHLN1, PPIA, PPIH, PPP1CB, PPP1R36, PPP1R7, PPP2R3C, PPP2R5C, PPP3CA, PPP4C, PPP4R3A, PRAP1, PRDM2, PRMT2, PRMT7, PROM1, PRR5L, PSMA5, PSMB5, PSPC1, PTPRK, PTPRO, PTRH1, PVR, PYCR3, QPCTL, QRSL1, QTRT1, RAB1B, RAB5C, RAB5IF, RABEP1, RABGAP1L, RABGEF1, RABGGTA, RABIF, RAC1, RACK1, RAD1, RAD51C, RALBP1, RALGAPA2, RASEF, RASSF4, RBBP7, RBCK1, RBIS, RBM23, RBM3, RBM7, RBMS2, RBMX, RCAN1, RCN2, RECQL5, RELA, RFC3, RGL3, RGS16, RHOG, RIPK1, RMDN1, RNF10, RNF111, RNF2, RNF216, RNF217, RNF7, ROGDI, RPE, RPL11, RPL22L1, RPL23, RPL27A, RPL28, RPL31, RPL35A, RPL41, RPL9, RPS14, RPS20, RPSA, RRM1, RSRP1, RUBCNL, S100A2, SAFB2, SAMD10, SARAF, SARS2, SAT1, SCAF8, SCAP, SCLY, SCYL2, SDAD1, SDHA, SEC11C, SELENOP, SELENOT, SEPTIN8, SERBP1, SERGEF, SERP1, SERPINA1, SETD5, SF3B1, SGO1, SH3RF2, SHLD1, SHOC2, SINHCAF, SIPA1L1, SIVA1, SKP2, SLC1A5, SLC2A11, SLC33A1, SLC35A2, SLC35A3, SLC35B3, SLC35F5, SLC37A1, SLC37A3, SLC38A10, SLC39A3, SLC39A8, SLC50A1, SLX4IP, SMAGP, SMAP1, SMARCA4, SMARCAL1, SMARCC2, SMARCE1, SMCHD1, SMIM5, SMIM7, SMNDC1, SMPD4, SNAPC5, SNX11, SNX6, SORBS2, SPIDR, SPINT2, SPON2, SPPL2B, SRC, SRI, SRPK2, SRSF10, SRSF11, SRSF2, SRSF4, SSB, SSR1, SSR3, SSU72, ST6GALNAC1, ST6GALNAC6, STARD3, STARD5, STAT2, STK25, STK32C, STK4, STX10, STX19, STYXL1, SUB1, SUGP1, SULF2, SYNCRIP, SYNGR2, SZRD1, TANK, TAPBP, TARS1, TATDN3, TBCE, TBK1, TC2N, TCERG1, TERF1, TGFBR2, TGS1, THAP2, TIA1, TIMM8A, TIMM8B, TIMMDC1, TINF2, TKT, TLCD3A, TLE1, TLE4, TLN1, TLN2, TM7SF2, TMC5, TMCO1, TMED4, TMEM168, TMEM201, TMEM216, TMEM242, TMEM254, TMEM267, TMEM41B, TMEM59, TMEM68, TMPO, TMT1A, TMX2, TNFAIP8, TNFRSF6B, TNPO1, TOMM40, TOR1AIP1, TPD52, TPD52L1, TRABD2A, TRAPPC4, TRAPPC5, TRIM2, TRIM28, TRIM4, TRIR, TSC2, TSC22D1, TSEN2, TSPAN12, TTC17, TTLL12, TUBA1A, TUBA1C, TUBGCP3, TUBGCP6, TUT7, TWF2, UAP1, UBA52, UBE2T, UBE3B, UBE3D, UBR1, UNK, UPP1, UQCRB, UQCRQ, URM1, USP4, USP47, USP9X, VCF2, VKORC1, VPS13B, VPS26A, WAC, WDR54, WDR55, WDR75, YME1L1, YWHAZ, ZBED11, ZCRB1, ZFAND2B, ZFAND5, ZFP36L1, ZMYM6, ZNF148, ZNF195, ZNF232, ZNF283, ZNF37A, ZNF397, ZNF446, ZNF576, ZNF609, ZNF621, ZNF880, ZNG1A, ZRANB2, ZRSR2, ZSCAN16, ZXDC

Column: pwaf049_suppl_supplementary_table_4.xlsx-Differential_5_-UTR_genes-Gene_Symbol
Genes (661): ABHD11, ABHD14B, ABHD16A, ACAA1, ACAA2, ACADVL, ACBD4, ACOT2, ACSF3, ACTG1, ACTR6, ADGRG1, ADPRHL1, AFDN, AFF1, AGPAT1, AK4, AKAP8, ALDOC, ALKBH2, ANKRD11, ANXA1, ANXA2, AOPEP, AP1G2, AP3M2, APH1A, APOLD1, ARFGAP2, ARIH2, ARL8B, ARMC1, ARPC1B, ARRDC1, ARSA, ASB8, ASGR1, ASNS, ASPSCR1, ATAD1, ATF4, ATG12, ATG4B, ATP1B1, ATP5MK, ATP5PF, ATP6V0D1, ATP6V1H, ATXN2, ATXN2L, AZIN1, B3GALT5, B3GAT3, B4GALT4, BACC1, BACE2, BAP1, BBS2, BCAP31, BCL2L12, BCS1L, BLCAP, BNIP5, BRD4, BRD8, BSCL2, BTN2A1, C12orf57, CA4, CADPS, CALML4, CALU, CANT1, CBY1, CCDC32, CCL28, CCNB1IP1, CCND2, CCND3, CCT7, CD68, CD81, CDC42SE1, CDH17, CDK10, CDK18, CDK7, CDKAL1, CDKN1A, CDKN1C, CEACAM3, CELF2, CENPM, CERS2, CES2, CFAP36, CFAP68, CFB, CGGBP1, CHLSN, CHMP1A, CHN2, CIZ1, CLDN4, CLDN7, CLK1, COA8, COMMD7, COMT, COPS7A, COQ4, CPSF4, CRACR2B, CRCP, CREB3L4, CRY1, CRYL1, CRYZL1, CSNK1D, CTNNBL1, CTSA, CTSD, CTTN, CUTA, CXorf38, CYP2S1, CYP3A5, CYRIB, DAB2, DALRD3, DAPK3, DCAF8, DDX21, DECR1, DERL1, DHX32, DKC1, DLST, DNALI1, DNASE1, DPH2, DPH5, DPH6, DSP, EEF1A1, EHF, EIF3D, EIF3E, EIF3K, EIF4G1, EIF6, ELF3, ELF5, ELOVL1, EMC3, EML2, ENOSF1, ENTPD8, EPS8, ERBIN, ERGIC1, ERN2, ERP29, ESPN, ETF1, ETFA, EXD2, EXO5, EXOC1, FAH, FAM111A, FAM120AOS, FAM13A, FAM53C, FAR2, FASTKD2, FBXO3, FBXO7, FBXW2, FDFT1, FERMT1, FHL2, FOXN3, FOXP1, FOXP2, FTSJ1, FUBP1, FUT2, FXR1, G3BP2, G6PD, GABARAPL1, GABPB2, GALK2, GAS2L3, GBA2, GCNT1, GDA, GHITM, GLYCTK, GMNN, GMPPA, GNAS, GNL3, GNL3L, GOLGA3, GPD2, GPR137, GPS1, GPS2, GRAMD2B, GRB7, GRINA, GTF3C5, HARS2, HDAC11, HDHD3, HDLBP, HEY1, HLA-DMB, HMGA1, HNRNPDL, HNRNPF, HNRNPH1, HNRNPL, HNRNPR, HOXA10, HP1BP3, HSD11B2, HSD17B10, HSF4, HSP90AA1, HSPA8, IDH3G, IFIT3, IFRD2, IL1R2, IL32, ILF2, INPP5B, INPPL1, INTS11, ITGB1, ITGB1BP1, ITGB5, JKAMP, JMJD7-PLA2G4B, KANSL2, KAT5, KCNAB2, KCNQ1, KDELR1, KEAP1, KIAA1217, KIF2A, KLHDC3, KLHL24, KLHL29, KLK11, KRABD5, KRT15, KRT8, KXD1, L3HYPDH, LANCL1, LCMT1, LDHA, LGALS8, LITAF, LMF2, LMNA, LMO7, LPXN, LRRC51, LRSAM1, LSM5, LSM7, LSR, LTV1, MACC1, MACROH2A1, MAP3K13, MAP3K7CL, MAP7, MAPRE2, MBNL1, MBNL2, MBOAT7, MCEE, MCM7, MCRIP1, MDK, MED20, MED25, METTL25B, MICA, MIER1, MINDY3, MKNK1, MLF1, MMP28, MOAP1, MORN1, MPHOSPH10, MPZL2, MRPL51, MRPL55, MRPS18A, MST1R, MT1E, MTFR1L, MTMR11, MTO1, MUC20, MYADM, MYC, MYL12B, MZF1, NAA35, NAA38, NACA, NAMPT, NAPEPLD, NBN, NCBP2, NDUFA13, NDUFB11, NDUFS1, NECTIN2, NEDD4L, NEK3, NFE2L2, NHLRC3, NME7, NMI, NMRAL1, NOL8, NOLC1, NOSIP, NPDC1, NR1H3, NR1I2, NR4A1, NR4A2, NR5A2, NSMCE1, NT5C3A, NUAK2, NUDT12, NUP85, OAS1, OPTN, ORC6, ORMDL1, OSBPL1A, PAN2, PARP6, PCBP2, PDE4DIP, PDGFB, PDIA4, PER1, PEX10, PEX13, PEX2, PHETA1, PHLDB3, PIGC, PITRM1, PLA2G2A, PLA2G6, PLAUR, PLEKHB1, PLEKHG6, PLSCR1, PNPLA2, POC1A, POC1B, POLD3, POLD4, POLL, POLR2B, POLR2I, POLR3F, POMT1, PON2, POU2AF3, PPCDC, PPIA, PPM1J, PPP1CB, PPP1R11, PPP1R1B, PPP2R3C, PRDX1, PRIMPOL, PRKAG2, PRKAR1A, PRMT1, PRMT2, PRMT2IP, PROM1, PRR5L, PSMA5, PSMC5, PSMD4, PTPRO, PTRH1, PUM2, PVR, RAB1B, RAB3IP, RAB4A, RAB5C, RABGEF1, RABGGTA, RABIF, RACK1, RALGAPA2, RALY, RASA1, RBCK1, RBM4, RBM4B, RBMX, RCC1, REPIN1, RFC3, RGL3, RGS14, RGS16, RGS3, RHBDD2, RHOG, RIOX2, RMDN1, RMI1, RND3, RNF13, RNF216, RNF217, RNH1, RNPS1, RORC, RPE, RPH3AL, RPL13, RPL15, RPL27A, RPL9, RPLP0, RPS20, RPS24, RPS25, RPS7, RRAS2, RSRP1, RTKN, RTN4, RWDD2A, RXYLT1, S100A2, S100A4, SAFB2, SAMD10, SARS2, SATB2, SCAP, SCMH1, SCYL2, SDCBP, SEC11A, SELENOP, SEPTIN2, SEPTIN8, SERF2, SERPINA1, SERPINH1, SETD4, SETDB1, SGO1, SH3BP4, SHISA5, SHOC2, SIGIRR, SINHCAF, SLC1A5, SLC25A22, SLC25A3, SLC29A1, SLC33A1, SLC35A4, SLC35B2, SLC35B3, SLC35F5, SLC37A1, SLC38A5, SLC39A1, SLC50A1, SLC52A3, SLC66A1, SLCO2B1, SMARCAL1, SMC4, SMCHD1, SMCO4, SMIM5, SNRPC, SNX11, SOAT1, SOCS1, SORBS2, SP140L, SPATA20, SPINT1, SPON2, SQSTM1, SRP68, SRPK2, SRSF10, ST6GALNAC1, ST7, STARD10, STAT2, STK32C, STMN1, STX19, STX4, STYXL1, SUCLA2, SUCO, SULF2, SUN1, SURF4, SYK, SYNCRIP, TAGLN2, TAMM41, TAPBP, TASOR, TBCE, TBCK, TCEAL9, TDP2, TFDP2, TFEB, TGFBR2, TGIF1, TGOLN2, TGS1, THAP2, THAP4, THYN1, TKT, TLE1, TLE4, TLE5, TLN1, TLN2, TM9SF1, TMBIM1, TMBIM6, TMCC1, TMEM123, TMEM128, TMEM147, TMEM176B, TMEM243, TMEM267, TMEM33, TMEM38B, TMEM59, TMEM79, TNFAIP8, TNPO1, TNPO3, TOR1AIP2, TPD52, TPD52L1, TPI1, TRANK1, TRAPPC9, TREX1, TRIM16, TRMT2B, TRMU, TSC2, TSC22D1, TSKU, TSPAN12, TSPYL2, TSSC4, TTC32, TTC39A, TTLL12, TUBA4A, TUBB, TUBGCP3, TUBGCP6, TWF2, TWNK, TXLNA, U2AF1L4, UBAC2, UBC, UBE2D1, UBE2D3, UBE2L6, UBE3B, UBE3D, UBTF, UCKL1, UGGT2, UNG, UNK, UPP1, USP21, USP36, USP42, USP47, VKORC1, VPS11, VPS26B, VPS28, VRK2, WBP2, WDR25, WDR54, WRAP53, XAF1, XRCC6, YIPF3, YIPF6, YME1L1, YPEL3, YTHDF3, ZBTB38, ZCCHC7, ZCCHC9, ZFP36L1, ZKSCAN1, ZMYND8, ZNF160, ZNF195, ZNF232, ZNF254, ZNF345, ZNF37A, ZNF446, ZNF524, ZNF566, ZNF584, ZNF609, ZNF621, ZNF638, ZNF655, ZNF814, ZNF816, ZNHIT1, ZRANB2, ZSCAN21

Column: pwaf049_suppl_supplementary_table_5.xlsx-Sheet1-Gene_Symbol
Genes (587): AAMP, ABCF1, ABHD14B, ACAA1, ACAA2, ACOX1, ACP1, ACSL3, ACSS2, ACTB, ACTG1, ADD3, ADGRE5, AGPAT2, AK2, AKAP9, AKR1A1, ALG5, ANAPC11, ANAPC16, ANKRD10, ANKRD12, ANXA2, ANXA7, AOC1, AP1G2, AP1M2, AP2B1, AP2S1, APLP2, APP, ARFGAP2, ARGLU1, ARHGAP5, ARHGEF1, ARID4B, ARIH2, ARL6IP4, ARPC1B, ARRDC1, ARSL, ATG3, ATG4B, ATP2C2, ATP5F1D, ATP5MF, ATP5MG, ATP5MK, ATP5PF, AZIN1, B2M, BABAM1, BAZ2B, BCAP31, BDH1, BLOC1S1, BOLA3, BRD2, BSG, BZW1, C12orf57, C19orf33, C6orf136, CALM3, CALML4, CAMK2D, CANT1, CANX, CAP1, CAPN1, CAPN5, CAST, CCAR1, CCDC14, CCDC186, CCNL1, CD151, CD164, CD46, CD47, CD59, CD74, CD9, CDH17, CDK10, CDK5RAP3, CDKN1A, CEBPG, CENPX, CERS6, CES2, CES3, CFTR, CHCHD7, CHD2, CHD9, CHMP2A, CHMP2B, CHTOP, CHURC1, CIRBP, CKB, CLCN3, CLINT1, CLK1, CLTB, CNIH1, CNOT2, COMMD6, COMT, COX14, COX16, COX20, COXFA4L3, CRACR2B, CSDE1, CSNK1A1, CSNK1D, CSTB, CTBP2, CTNNA1, CTNND1, CTSD, CTSS, CTTN, CUTA, CWC15, CXCL3, CYBA, CYP3A5, DAZAP2, DBI, DBNDD2, DCAF7, DDX17, DDX21, DEK, DGUOK, DIAPH2, DNM2, DSC2, DSP, DUT, DYNC1H1, DYNC1I2, ECH1, ECHDC2, ECI2, EFCAB14, EFNA1, EHF, EIF3K, EIF4A2, EIF4G1, EIF4G2, EIF4H, EIF5, EIF5A, EIF5B, ELF1, ELOC, ENOSF1, ENTPD5, ENY2, EPS8, ERBB3, ERP29, ESRP1, ETF1, ETS2, EWSR1, EZR, FAM120AOS, FAM234A, FAM3D, FBXW5, FERMT1, FIS1, FKBP2, FNDC3B, FOSB, FOXP1, FTH1, FUBP1, FUS, FUT3, FXYD3, G3BP2, GALE, GGCT, GGT6, GHITM, GIGYF2, GIPC1, GLUL, GMNN, GNAS, GNL3, GOLGA4, GOLGB1, GOLM1, GOSR1, GPBP1, GPS2, GPX2, GRSF1, GSN, GSTK1, H2AZ2, HDGF, HDLBP, HIBCH, HINT1, HLA-B, HM13, HMG20B, HMGA1, HMGB1, HNRNPA1, HNRNPA2B1, HNRNPC, HNRNPDL, HNRNPK, HNRNPR, HP1BP3, HPS1, HSD11B2, HSPD1, HSPH1, IDH3B, IFI27, IFT172, IK, ILF2, IMMT, INTS11, IP6K2, ITGB1, IVNS1ABP, JMJD1C, JUP, KARS1, KHDRBS1, KIAA1217, KMT2C, KMT2E, KRAS, KRT8, KRTCAP3, KTN1, KXD1, LARS1, LBR, LDHA, LDHB, LIMK2, LITAF, LLGL2, LMNA, LMO7, LRRFIP1, LSM7, LSR, LTA4H, LTAP1, LUZP1, MACROH2A1, MAP2K2, MAP7, MAPK1IP1L, MATR3, MAZ, MBNL1, MDH2, MDK, MEA1, METAP2, METTL17, METTL26, MFF, MGLL, MGST1, MKNK2, MLEC, MORF4L2, MPST, MRPL11, MRPL33, MRPL42, MRPL51, MRPL52, MRPS12, MRPS25, MRPS33, MRPS5, MT1E, MT1G, MTMR11, MUC20, MYB, MYL12A, MYL12B, MYL6, MYO5B, MYO6, N4BP2L2, NACA, NAP1L4, NAPRT, NARS1, NASP, NBEAL1, NBL1, NCOA4, NCOR1, NDRG2, NDUFA10, NDUFA2, NDUFA3, NDUFA5, NDUFB11, NDUFB2, NDUFC1, NDUFS4, NDUFS5, NEDD4L, NFE2L2, NIPSNAP2, NKTR, NR4A1, NSA2, NT5C3A, NUTF2, OCIAD2, OFD1, OGT, OS9, OTUB1, PABPC1, PAK1, PARK7, PCBP2, PDCD10, PDCD4, PDHA1, PDIA3, PDIA6, PDLIM5, PFDN5, PGK1, PHB1, PHF3, PHPT1, PLA2G2A, PLSCR1, PNISR, PNN, PNP, PNPLA2, POLD4, POLR2F, POLR2H, POLR2I, POMP, PON2, PPCS, PPIA, PPIG, PPP1R1B, PPP4C, PRDX1, PRDX2, PRKCSH, PRMT1, PRPF40A, PSMB8, PSMC5, PSMD11, PSMD4, PSMD8, PSMF1, PTGES3, PTMA, PTP4A2, PUF60, PYCARD, QARS1, QTRT1, RAB5IF, RAB7A, RABAC1, RAC1, RAD50, RALY, RBIS, RBM25, RBM27, RBM3, RBM39, RBMX, REEP5, REX1BD, RHOC, RHOT2, RNASE1, RNASET2, RNF7, ROMO1, RPL10, RPL10A, RPL11, RPL12, RPL15, RPL28, RPL30, RPL31, RPL35A, RPL5, RPLP1, RPLP2, RPS10, RPS11, RPS14, RPS19BP1, RPS20, RPS24, RPS25, RPS27A, RPS4X, RPS8, RSRC2, RSRP1, RSU1, RTN3, RTN4, SAFB, SAFB2, SARAF, SAT1, SATB2, SBDS, SDCBP2, SDF4, SDHD, SEC11A, SEC13, SEC61G, SELENOF, SEPTIN2, SERBP1, SERP1, SET, SF3B1, SFT2D1, SGSM3, SH3YL1, SIGIRR, SINHCAF, SKP1, SLC1A5, SLC20A1, SLC25A3, SLC25A36, SLC35A3, SLC35F5, SMAGP, SMAP1, SMARCA4, SMARCC2, SMARCE1, SMDT1, SMIM19, SMIM22, SNRPB, SNRPB2, SNX3, SOD2, SON, SPATA20, SPATS2L, SPG11, SPINT1, SPPL2B, SPSB3, SRI, SRP9, SRRM1, SRRM2, SRSF10, SRSF11, SRSF2, SRSF3, SRSF4, SRSF5, SRSF7, SSB, SSBP1, SSR1, SSR2, ST6GALNAC1, SUMO3, SURF4, SYNCRIP, SYNGR2, SYTL2, TACC1, TAGLN2, TALDO1, TAOK3, TAX1BP3, TCERG1, TDP2, TECR, TFG, TGOLN2, THOC7, TIA1, TIMCC, TIMM8B, TKT, TLE5, TLN2, TMBIM4, TMBIM6, TMC5, TMEM106C, TMEM123, TMEM141, TMEM176A, TMEM176B, TMEM179B, TMEM59, TMEM87A, TMEM98, TMX2, TNFRSF1A, TOMM6, TP53I11, TPD52, TPM1, TPT1, TRA2B, TRABD, TRABD2A, TRAPPC5, TRIM2, TSTD1, TUBA1B, TUBA4A, TUBB, TUG1, TXNDC17, U2SURP, UAP1, UBB, UBE2D3, UBE2V1, UBXN4, UFM1, UGP2, UPF2, UQCR10, UQCRQ, USO1, USP16, VCP, VILL, VPS26A, VPS28, VPS29, WAC, WSB1, YIPF3, YME1L1, YPEL5, YWHAZ, ZBTB20, ZBTB38, ZC3H13, ZCRB1, ZDHHC3, ZFAND5, ZMYND8, ZNF207, ZNF644, ZNF706, ZNHIT1

Column: pwaf049_suppl_supplementary_table_6.xlsx-DAS_between_iCMS2_and_iCMS3-Gene_Symbol
Genes (256): AAMP, ACAA1, ACOX1, ACSL3, ACSS2, ACTG1, ADGRE5, AFDN, AK2, ALG5, ANAPC11, ANAPC16, ANKRD10, ANXA2, AP1M2, AP2B1, ARIH2, ARL6IP4, ARSL, ATG4B, ATP5F1D, ATP5MK, AZIN1, BABAM1, BRD2, C12orf57, CANT1, CAP1, CCDC186, CCNL1, CD151, CD164, CD46, CD47, CD74, CD9, CDH17, CDK10, CDK5RAP3, CEBPG, CENPX, CHCHD7, CHLSN, CHMP2B, CHURC1, CIRBP, CLCN3, CLINT1, CLSTN1, CMC2, COMT, COX20, CS, CSDE1, CSTB, CTNNA1, CTNNBL1, CTSD, CTTN, CUTA, CYP3A5, CYRIB, CYTH2, DAXX, DAZAP2, DBNDD2, DDAH2, DDR1, DDX21, DGUOK, DNM2, EIF3K, EIF4G1, EIF4G2, EIF5B, ENY2, ERP29, ETF1, ETS2, EWSR1, EZR, FAM120AOS, FAM234A, FAM3D, FERMT1, FUT3, FXYD3, GALE, GJB1, GNL3, GOLM1, GPBP1, GRINA, GSKIP, GSN, GUSB, H2AZ2, HMGB1, HNRNPA2B1, HNRNPC, HNRNPK, HNRNPR, HPS1, HSF1, HSPD1, IK, IL32, ILF2, INTS11, ITGB1, JMJD1C, JUP, KHDRBS1, KIAA1217, KIF2A, KMT2E, KRAS, KRT8, LMO7, LSM7, LSR, LTAP1, MAP2K2, MAP7, MATR3, MCM7, MDK, METTL26, MFF, MGLL, MORF4L2, MRPL33, MRPS5, MTMR11, MUC20, MYO6, NAP1L4, NBEAL1, NCOA4, NMRAL1, NQO1, NT5C3A, OFD1, OGT, PABPC1, PCBP2, PDIA6, PFDN5, PHB2, PHPT1, PLSCR1, PMEPA1, PNISR, PNPLA2, POLD4, PPIA, PPIG, PPP1R1B, PRKAR1A, PRKCSH, PSMF1, PTMA, PTRH2, PUF60, QARS1, QTRT1, RAB5IF, RAC1, RBM26, RBMX, RBPJ, REX1BD, RHOC, RNF6, RPL10A, RPL12, RPL15, RPL21, RPL30, RPS11, RPS20, RPS24, RSRC2, RTN3, SAFB2, SARAF, SDCBP2, SDF4, SEC13, SERPINB6, SET, SF3B1, SFT2D1, SIGIRR, SLC1A5, SMAGP, SNX13, SNX14, SPATS2L, SPSB3, SRRM1, SRRM2, SRSF10, SRSF2, SRSF4, SRSF7, SSB, SSBP1, STAG2, SUN1, SURF4, SYNCRIP, SYNGR2, TALDO1, TATDN1, TCERG1, TFG, TGOLN2, TIMM8B, TKT, TLE5, TMC5, TMEM123, TMEM141, TMEM14C, TMEM176A, TMX2, TPD52, TPM1, TRABD, TRIM2, TRIR, TSTD1, TUBA1B, TUBA4A, TWF1, UBE2D3, UBE2V1, UBXN4, UGP2, UQCC5, UQCRQ, USO1, USP16, VASP, VPS29, WAC, WSB1, YME1L1, YPEL5, YWHAZ, ZCRB1, ZFAND5, ZMYM2, ZMYND8, ZNF207
